Paper: PMC12434994
Gene lists read by software from the paper's tables and supplementary files (Rummagene). Names were converted to human gene symbols, whatever the organism studied; row order is not kept.

Column: mmc2.docx-1-Unnamed_0
Genes (9): AKT1 CD44 PATZ1 POU5F1 KANK4 TET2 WTIP NANOG SOX2
